Paper: PMC7336765
Source: Rummagene, which extracts columns of genes from supplementary tables. Genes are given as human symbols even where the study used another organism, and not in the table's order.

Column: MGG3-8-e1240-s001.xlsx-Sheet1-Supplementary_Table_S1-_HSP_ALS_causative_or_susceptibility_genes
Caption: those within any of the 44 known ALS‐causing or 91 known HSP‐causing genes (Table **S1**)  Table S1  Click here for additional data file
Genes (37): CYP2U1, SPG21, AP4E1, DSTYK, GJC2, AP5Z1, HACE1, CCT5, FLRT1, FARS2, ERLIN1, AMPD2, IBA57, HSPD1, SELENOI, CAPN1, ENTPD1, ATL1, CYP7B1, FA2H, DDHD2, ERLIN2, WASHC5, TECPR2, ATP13A2, GBA2, AP4S1, ALDH18A1, ATAD3A, B4GALNT1, ARSI, CPT1C, AP4M1, DDHD1, BSCL2, ARL6IP1, AP4B1

Column: MGG3-8-e1240-s001.xlsx-Sheet1-Unnamed_1
Caption: those within any of the 44 known ALS‐causing or 91 known HSP‐causing genes (Table **S1**)  Table S1  Click here for additional data file
Genes (37): KIF1C, RTN2, TFG, KLC4, KY, KLC2, PLP1, WDR48, REEP2, ZFYVE26, KIF5A, KIDINS220, L1CAM, TECPR2, SLC12A6, VPS37A, ZFR, REEP1, SPAST, UCHL1, SPG21, RAB3GAP2, PGAP1, NIPA1, RTN1, PNPLA6, SLC16A2, SPART, DDHD1, USP8, VCP, NT5C2, KIF1A, ZFYVE27, WASHC5, MAG, SLC33A1

Column: MGG3-8-e1240-s001.xlsx-Sheet1-Unnamed_2
Caption: those within any of the 44 known ALS‐causing or 91 known HSP‐causing genes (Table **S1**)  Table S1  Click here for additional data file
Genes (31): ELP3, SOD1, SQSTM1, OPTN, VAPB, NEFH, TARDBP, UBQLN2, LMNB1, CHCHD10, MATR3, WDR41, TAF15, FUS, PFN1, SPAST, PRPH, ERBB4, SIGMAR1, VCP, DAO, ATXN2, CCNF, CHMP2B, SETX, FIG4, DCTN1, HNRNPA1, ANG, UNC13A, ANXA11
